Paper: PMC11443453
Source: Rummagene, which extracts columns of genes from supplementary tables. Genes are given as human symbols even where the study used another organism, and not in the table's order.

Column: pwae010_suppl_supplementary_materials.pdf-12-Gene
Genes (8): PRMT3 PRMT7 PRMT8 PRMT1 PRMT6 CARM1 PRMT2 PRMT5

Column: pwae010_suppl_supplementary_materials.pdf-14-MYC
Genes (6): CDK4 ATR LAMC1 HMOX1 ENO2 HIF1A

Column: pwae010_suppl_supplementary_materials.pdf-16-Gene
Genes (5): LAMC1 ATR CARM1 HIF1A CDK4

Column: pwae010_suppl_supplementary_materials.pdf-19-Unnamed_0
Genes (5): STAT3 HDAC1 CARM1 MTA2 OGT
